Paper: PMC8546187
Gene lists read by software from the paper's tables and supplementary files (Rummagene). Names were converted to human gene symbols, whatever the organism studied; row order is not kept.

Column: fgene-12-726706.nxml--padj
Caption: 22 DE miRNAs potentially regulated 24 DEGs which were involved in milk protein synthesis (**Table 2**)  The differentially expressed miRNAs with their potential target genes related to milk protein synthesis0.2489MYBALOX15, FABP3ME3, MYBDNAJC6MYB, DUSP13CCNB2SMAD9, ITGA8, ATP6V0D2, MAD2L1COL2A1ANGPT4SPP1ACSBG1NR1D1ASF1B, SPP1, CDK1FABP3FABP4SPP1, FABP3KCNJ2PODN, SFRP1
Genes (11): FABP3, SPP1, NR1D1, ANGPT4, CCNB2, KCNJ2, ACSBG1, DNAJC6, COL2A1, FABP4, MYB
